Source: Rummagene, which extracts columns of genes from supplementary tables. Genes are given as human symbols even where the study used another organism, and not in the table's order.

Genes (25): CDH5 CLEC4G CLEC4M CRHBP DNASE1L3 EEF1A1 ERG ETV2 FCGR2B FCN2 FCN3 FLI1 GAPDH KDR LYVE1 MRC1 NANOG OIT3 PECAM1 POU5F1 RPL19 RPS23 SPI1 STAB1 STAB2
Column: 41419_2020_3356_MOESM2_ESM.docx-0-Gene
Caption: Sigma Aldrich and reverse transcribed into cDNA, using SuperScript® III First-Strand Synthesis SuperMix (cat. **1**)  Supplementary Tables

Paper: PMC7809369
